Paper: PMC8261165 (part 2 of 6)
Source: Rummagene, which extracts columns of genes from supplementary tables. Genes are given as human symbols even where the study used another organism, and not in the table's order.

Column: mmc4.xlsx-Module_gene_list-V8
Genes (522): ACAP1, ACAT1, ACIN1, ACOT9, ACP2, ACSL4, ACSM3, ADAM9, ADRB2, ADSL, AEN, AFF2, AGAP3, AHI1, AIF1, AKAP10, ANGEL1, ANKRD34B, ANP32B, ANPEP, AP1S2, AP2S1, APCDD1, APOBR, APOL3, APRT, AQP9, AQR, AR, ARHGAP30, ARHGAP6, ARHGDIB, ARRB2, ARRDC4, ATF4, ATOX1, ATP11C, ATP1B2, ATP23, ATP5PD, ATP8B4, ATP9A, AURKA, B3GNT5, BANK1, BCL11B, BCL2A1, BCL6, BIRC3, BMI1, BOLA2, BOP1, BRF1, BRWD1, BTN2A1, BTNL8, C19orf33, C1GALT1C1, C1QA, C1QB, C1S, C1orf116, C1orf35, C5AR1, CA2, CALCA, CALM2, CAPN13, CAPRIN1, CARMIL2, CCDC167, CCDC22, CCDC59, CCL23, CCN2, CCNDBP1, CCNJL, CCR1, CCR3, CCR7, CCT5, CD163L1, CD200, CD247, CD34, CD36, CD4, CD5, CD7, CD79B, CD80, CD83, CD9, CDC25A, CDC37, CDCA3, CDH1, CDH5, CDT1, CEMIP, CEP43, CETN3, CHL1, CIC, CIITA, CLCN7, CLDN2, CLDN3, CLEC2D, CLEC4C, CLTCL1, CLYBL, CMTM7, COL1A1, COL1A2, COL3A1, COL4A1, COL5A1, COPS5, CPOX, CRABP2, CRIPT, CSF1R, CSF3, CSMD1, CTPS1, CTR9, CTSV, CXCL10, CXCL12, CXCL6, CXCR4, CYP11B1, CYP2U1, CYP3A4, CYP4F12, CYRIA, DEK, DHX38, DIDO1, DIPK1B, DOCK4, DOK2, DUSP1, DYNLRB1, ECM2, EDN1, EEIG1, EGF, EGR1, EID1, EIF3F, ELANE, ELAPOR1, ELF2, EMC2, EPB42, EPHA2, ESPL1, ETNK1, EVI2B, EXO1, EXO5, EXOSC1, EZH2, FADS3, FAM171A1, FAP, FBXL15, FBXO22, FCER1G, FCGR3B, FEM1C, FHL2, FLRT2, FOXA3, FOXO1, FPR1, FSD1L, FUT7, GABRG2, GAL3ST1, GAS1, GBA1, GCH1, GINS2, GIPC2, GLDC, GMNN, GNB2, GNG11, GP1BB, GPM6B, GPR162, GRAMD1C, GRHL1, GRIA4, GYPA, GYPB, GZMB, H1-10, H2AJ, H2BC9, HEBP1, HERC4, HERC5, HIKESHI, HLA-DMB, HLA-DQA1, HLA-DRA, HLA-DRB1, HLA-DRB4, HLA-DRB5, HLA-G, HMMR, HOXA2, HOXA3, HOXA4, HOXA5, HOXA7, HOXC10, HPCAL1, HRH4, ICAM3, IDO2, IFNA16, IFNA21, IFNA4, IFNLR1, IFRD1, IFT38, IGFBP7, IGK, IGSF6, IL12RB1, IL12RB2, IL13RA1, IL1A, IL1B, IL27, IL2RA, IL32, IL4I1, IL6, INHBA, INO80, INTS4, IP6K1, ISG15, ITGA2B, ITM2A, JAGN1, JUN, JUNB, KATNIP, KIF11, KIF14, KIF19, KIF26A, KIR2DL1, KIR2DL2, KIR2DS2, KLRK1, KMO, KYNU, LAMB1, LAMC1, LAPTM5, LAT, LCK, LCLAT1, LDB2, LEP, LETMD1, LGALS3, LHFPL6, LIN7A, LTB, LTB4R2, LXN, LYN, LZTFL1, MAD2L1, MAL2, MAP1S, MAP3K11, MAP7D1, MARCO, MAT2A, MCM10, MECOM, MEF2C, MEFV, MFAP2, MGLL, MIPEP, MISP, MLLT3, MMP9, MORF4L2, MOSPD1, MS4A4A, MSH6, MT1G, MYLK, MYO10, MYO1A, NAE1, NAPA, NCAPD2, NDC80, NDFIP2, NDUFA8, NEK7, NOMO3, NOP53, NPR3, NPTX1, NR2F2, NR4A2, NR4A3, NUP155, NUP160, NUP210, NUP37, OAS1, OAS2, OPLAH, OPRM1, ORC5, OSM, OTUD7B, OXCT1, P2RX5, PAICS, PALM2AKAP2, PAQR7, PAX2, PAXIP1, PCDHB11, PCGF5, PDCD1, PDLIM7, PEMT, PEX11G, PIK3C2A, PILRA, PKHD1, PKN2, PLCG1, PLEKHA1, PLPP1, PLPP5, PMEPA1, PMM1, PMS2, PNOC, PNPLA7, POLA2, POLD4, POLR3G, POT1, POU4F2, PPFIBP2, PPP1R12A, PPP1R12C, PPP3R1, PRC1, PRKAR2B, PRKCZ, PSEN1, PSMB7, PSMC6, PTGDR, PTPN6, PTX3, PUM2, PURA, PYM1, QTMAN, RAB18, RAB20, RAB34, RAB3B, RAC2, RAD54L2, RAPGEF6, RARS2, REEP1, REL, REPIN1, RETN, RFXANK, RHOC, RIGI, RIN2, RIPK2, RNF128, RNF13, RNF170, RNF6, ROCK1, RPA1, RPL8, RXRA, SAMD15, SASH3, SBDS, SEC22C, SEC62, SEC63, SEMA4B, SERPING1, SF3B6, SFPQ, SH3RF1, SIGIRR, SIGLEC6, SLAMF8, SLC11A1, SLC16A14, SLC16A4, SLC17A3, SLC24A4, SLC25A4, SLC35A3, SLC37A4, SLC39A5, SLC6A13, SMAD1, SMARCA5, SMARCAL1, SON, SOWAHC, SP110, SP3, SPOCK2, SPTA1, SPTLC1, SRP9, SSU72, ST13, ST3GAL2, ST3GAL5, ST6GALNAC2, STAT4, STAU2, STX1A, STXBP3, SUPT20H, SV2A, SYNGR1, TAPT1, TBC1D3C, TCEAL9, TGFB1, TGFB2, TGM2, THBS1, THEM4, TIAL1, TIGIT, TIMELESS, TIMP2, TINAG, TLR10, TLR4, TLR8, TM9SF1, TMEM185A, TMEM45B, TMOD1, TMSB10, TNF, TNFAIP3, TNFRSF4, TNFSF13B, TNS3, TOGARAM1, TOP2A, TP53BP2, TPM2, TRAPPC1, TRIM17, TRIM23, TRMT2B, TSPAN5, TST, TYMS, UBE2N, UPF2, UQCR10, UQCRQ, USP1, UTP14C, UTP23, VCAM1, VGLL3, VIPAS39, VKORC1L1, VSTM1, VWA5A, VWF, WNT11, WRAP73, WRNIP1, XCL1, XPO6, XYLT1, YBX1, YIF1B, YPEL3, ZBTB32, ZFYVE16, ZFYVE21, ZKSCAN3, ZNF212, ZNF34, ZNF558, ZNF700, ZNHIT1, ZSCAN32

Column: mmc4.xlsx-Module_gene_list-V9
Genes (508): ABCB6, ABHD6, ACSL5, ADAM12, ADAM8, ADGRG5, ADORA3, AGR2, ALDH2, ALPL, ANKRD54, ANOS1, ANPEP, AP2M1, ARG2, ARHGAP4, ARHGAP45, ARHGDIA, ARHGEF5, ARID4A, ARL6IP1, ARRB2, ASNSD1, ASPH, ATF1, ATF3, ATP11B, ATP5MG, ATP5PD, ATP6V1E1, ATP7B, ATP8B2, ATR, AURKB, AVPI1, B3GNT3, BACE2, BCAT1, BCL6, BCL9, BHMT, BID, BLK, BLM, BMPR2, BOK, BRD1, BTLA, C1D, C1QA, C1R, C1orf21, C1orf52, C1orf54, C3, C5AR1, C6orf62, C7, CALD1, CALM3, CAMK4, CAPRIN1, CAPZA1, CAV2, CCL4L2, CCN2, CCR1, CCR2, CCR5, CCR6, CCR7, CCS, CCT6A, CD19, CD22, CD24, CD4, CD58, CD6, CD69, CD7, CD79A, CD79B, CD86, CD8A, CD9, CDCA2, CDCA5, CDK1, CDK5RAP3, CDKN2B, CDT1, CEACAM5, CEACAM8, CEBPA, CEBPE, CELSR1, CEP152, CEP70, CEP85, CFAP43, CFI, CHI3L2, CHL1, CHST7, CKAP2, CKAP5, CLDN4, CLEC11A, CLEC5A, CLPTM1, CNPY3, COL1A1, COL1A2, COL3A1, CORO1A, CPSF6, CRAT, CRIM1, CRISP2, CSTF2T, CTLA4, CTSB, CTSZ, CXCL10, CXCL6, CXCR3, CYP11B1, CYP3A5, DACT1, DCAF15, DDC, DDIAS, DDX23, DDX60, DEFA4, DEFA5, DEK, DEPP1, DHRS9, DIPK1B, DLGAP5, DMTN, DNMT1, DOK2, DONSON, DPP7, DUSP6, DVL2, DYRK1A, EBF1, EGF, EGR2, EIF2S1, ELF4, ELMO1, ELOVL4, EPCAM, EPS8, ERCC6L, ERRFI1, EXTL2, EZH2, FAF1, FAM13A, FAM89A, FAM8A1, FANCL, FASLG, FBXL15, FBXO5, FBXO9, FCER1A, FCRL3, FCSK, FGFBP2, FKBP3, FLNA, FOXL1, FOXO3, FRAT2, FUCA2, FUT7, G3BP2, GAB2, GABBR1, GADD45B, GAL, GALK1, GATA3, GCH1, GEM, GET4, GIPC2, GIT2, GJC2, GLYAT, GNB2, GNGT2, GNL3, GOLT1B, GP1BA, GPR171, GPR84, GRIN2B, GTF3C3, GUCY1A1, HAVCR1, HCAR3, HCK, HERC2, HERC5, HIC1, HLA-DRB3, HLA-DRB4, HLA-F, HM13, HOXA11, HOXA2, HOXA4, HOXA5, HPS5, HSPA4, HSPA5, HSPD1, HTR6, ICA1, ICAM2, ICOSLG, ID1, IFIT5, IFNA4, IFRD2, IGFBP5, IGFBP7, IL12RB1, IL1A, IL1B, IL1R2, IL4I1, IL6, INHBA, INPP4B, ITGAL, ITM2A, ITPR3, JUP, KCTD5, KIAA0040, KIF2C, KIF4A, KIR2DL1, KIR2DL4, KIR2DL5B, KIR2DS3, KNTC1, LAMB1, LAT, LCP1, LCP2, LDOC1, LILRB2, LILRB3, LMF2, LOX, LRFN4, LRRC40, LTBR, LUM, LY9, LYN, MAD2L2, MAML1, MANEA, MAP3K10, MAP4K1, MAPK6, MARK2, MBOAT7, MIS12, MISP, MMP19, MOB1A, MPND, MRE11, MRGPRF, MRPL43, MRPS24, MS4A1, MS4A14, MS4A3, MTHFD1, MTO1, MYH10, MYOCD, NAA35, NDFIP2, NDUFA8, NDUFC2, NDUFS6, NFKBIB, NFX1, NHS, NKX2-1, NKX2-3, NLRC3, NOX1, NOX4, NPIPB15, NR1H2, NR1I2, NR3C1, NR4A1, NRP1, NSUN5, NUCKS1, NUP37, NUP43, NUP54, NXF3, OAS3, OR52K2, OSM, P2RY2, PAG1, PANK2, PANK3, PAQR9, PASK, PAXBP1, PCNP, PDCD2L, PDE6D, PDGFRL, PDZD8, PEG3, PFAS, PHF21A, PHGDH, PIGS, PIKFYVE, PLA2G4A, PLA2G7, PLAU, PLCG1, PLCG2, PLEK2, PLEKHF2, PLIN4, PLK4, PMP22, PMS1, POLE2, POLR2L, POR, PPBP, PPOX, PPP2R1A, PRELID1, PRF1, PRKCB, PRKCQ, PRL, PRRG4, PRRX1, PSMA4, PSMB8, PSMD3, PTAFR, PTPN6, PWP1, PWWP2B, PYCARD, RAP1B, RAPGEFL1, RASGRP1, RASSF6, RBFOX1, REEP1, RELL2, RFC2, RFLNB, RHBDF2, RHOA, RLIG1, RNF13, RNF6, RNMT, ROPN1L, RPH3A, RPN2, RPS8, RPS9, S100PBP, SATB2, SCLT1, SCRN1, SEC14L2, SEH1L, SEMA6A, SERPINB9, SERPING1, SFN, SFT2D3, SH2B3, SH2D4B, SKAP1, SLC17A1, SLC1A6, SLC25A51, SLC38A2, SLC39A5, SLC6A13, SNRNP200, SNRNP40, SNRPA, SNX20, SORT1, SP2, SPATA20, SPDL1, SPI1, SPINT2, SPON2, ST14, ST3GAL1, STAP1, STEAP4, SULF2, SULT1A3, SYNCRIP, SYNJ1, SYNPO2, SYT15, TADA3, TAPBP, TBC1D9B, TBL3, TCEA1, TCF12, TECR, THBD, THRA, TIE1, TLK2, TLR4, TMEFF2, TMEM177, TMEM183A, TMEM222, TMEM248, TMEM268, TMT1A, TNF, TNFAIP2, TNFRSF10D, TNFSF12-TNFSF13, TNIP3, TP53INP1, TPM1, TPM4, TPX2, TRAT1, TRDN, TREM2, TREML2, TRIM10, TRIM11, TRIM29, TRIM52, TRMO, TRPC3, TRPM6, TSEN34, TSPAN18, TSPAN4, TSPAN7, TSPYL6, TTL, TTN, TUT1, TWSG1, UBE2G1, UBE4A, UBQLN4, UQCRH, UROD, USP18, VCAM1, VEGFB, VPREB1, VPREB3, VPS9D1, WDR45, WDR53, WDTC1, XPO4, YJU2B, YTHDC1, YWHAH, ZAP70, ZBTB25, ZBTB3, ZDHHC17, ZDHHC2, ZKSCAN4, ZNF285, ZNF431

Column: mmc4.xlsx-Module_gene_list-V10
Genes (522): ABCC3, ABLIM1, ACTL6A, ADA, ADAMTS20, ADGRF5, ADGRG1, ADSL, AFF1, AGXT2, AKAP11, AKR1C3, AKR1C4, AKT1, ALDH16A1, ALDH1A3, ALDH5A1, ALKAL2, AMER2, AMY2A, ANGPTL2, ANKRD20A1, APCDD1, APLP2, APOBR, ARFGEF2, ARHGAP15, ARHGAP19, ARHGAP25, ARHGAP6, ARHGEF12, ARRDC2, ASRGL1, ATF2, ATF3, ATG5, ATP1B1, ATP5ME, ATP6V1A, ATP7B, BAK1, BCL6, BLNK, BOLA2, BRCA1, BTBD7, BTK, C18orf21, C1orf162, C2, C2orf15, C3, C5AR1, C7, CALCA, CAMK1, CAV1, CC2D2B, CCDC197, CCL20, CCNC, CCNG1, CCNH, CCNT2, CCR7, CD177, CD180, CD2, CD200, CD247, CD2AP, CD36, CD6, CD7, CD86, CDC50A, CDC6, CDCA2, CDCA3, CDCA7, CDH1, CDH3, CDYL, CEACAM1, CEACAM5, CENPV, CEP152, CFB, CHI3L1, CHL1, CHRNB1, CHUK, CIAPIN1, CLDN14, CLEC12A, CLIC4, CLU, CNOT7, CNTNAP3B, COG5, COL1A1, CORO1A, COX7B, COX8A, CR1, CREBBP, CRISP3, CSF3R, CSGALNACT1, CSTF2, CTSS, CXCL10, CXCL12, CXCL13, CXCL8, CXCR6, CYBB, CYP3A7, CYP4A22, CYP4F2, CYP4F22, DCN, DDB1, DDC, DDX41, DEFA5, DHX58, DIAPH3, DPM3, DPYS, DSN1, DTD2, DTX3L, DUSP1, DUSP10, DUSP2, DUSP22, DYRK2, EBAG9, ECM1, EFNA4, EHF, EIF2S2, ELK1, ELMO2, ELOVL4, ENTPD5, EPCAM, EPHX4, EREG, ERP27, ESM1, ETS1, EXOC1, FAM120AOS, FAM13A, FAM13B, FAM153A, FAM20C, FAM89B, FANCG, FASLG, FASTKD2, FBLN1, FBXL13, FBXO21, FBXO3, FBXO5, FBXO8, FBXW5, FCER1G, FCN1, FCRL2, FCRLB, FDPS, FECH, FFAR2, FIGNL1, FLNA, FLRT2, FMR1, FNDC3A, FOXO4, FUCA1, G0S2, GAB1, GALK2, GALNT3, GAMT, GART, GAS1, GATA3, GATAD1, GGA1, GHDC, GIMAP4, GINS2, GMNN, GMPR, GMPS, GNAI1, GOLM2, GPHRB, GPR37, GRAP2, GUF1, GXYLT2, H1-2, H2AX, H4C8, HACL1, HADHA, HBEGF, HCLS1, HES6, HGS, HHIP, HIKESHI, HJURP, HLA-DOA, HLA-DPB1, HLA-DQA2, HLA-DQB1, HLA-DRB4, HLA-DRB5, HMBS, HOMER3, HOXA3, HOXA4, HOXA9, HOXB4, HOXC10, HOXC11, HPS1, ICAM1, ID1, IFI16, IFIT2, IFNA14, IFT56, IGFBP2, IGFBP7, IKZF5, IL10, IL16, IL1B, IL1R1, IL5RA, IL6, INPP5D, ITGA2B, ITGAL, JAKMIP2, JHY, KCNA5, KCNJ15, KCTD15, KCTD2, KHDRBS3, KIF15, KIF21A, KIR2DL4, KIR3DS1, KITLG, KLF1, KLHL14, KLHL5, KSR1, L2HGDH, LAMB1, LAMB2, LAMB3, LAMC2, LBH, LCK, LDLRAD3, LILRB3, LINS1, LRFN4, LRRC58, LRSAM1, LTBP4, LY86, LYN, MAP2K2, MAP2K7, MBNL2, MBOAT7, MCEMP1, MEF2C, MELK, MEOX2, MGST1, MINDY2, MLF2, MLST8, MMP2, MRPL35, MRPS21, MS4A1, MSI2, MX1, NAA16, NAPA, NCOR1, NDUFB5, NECAB1, NEDD4L, NEK8, NFIA, NGRN, NIPA2, NKX3-1, NNMT, NOD2, NOS1AP, NPIPB3, NR1H2, NSD3, NT5DC3, NUDT14, NUP188, NUP35, NUP42, OIP5, OR2AG1, ORC4, ORC6, ORM1, PAK1, PANK4, PARP16, PAX2, PDE4D, PDE7A, PDRG1, PECAM1, PEG3, PERP, PF4, PGD, PHC2, PHLDA2, PIAS1, PID1, PIGB, PIK3C2A, PIP5K1B, PKMYT1, PLA2G2D, PLAUR, PLSCR1, PMM2, PNOC, POGZ, POLD1, POLD3, POLG, POLH, POLR2C, PPP1R12A, PPP2R5C, PREP, PRICKLE4, PRKAR2B, PRKCD, PRKCQ, PRKCZ, PRSS3, PSD, PSMA5, PSMA6, PSPH, PSRC1, PTAFR, PTCH1, PTGDR, PTGR1, PTGS1, PTGS2, PTPN6, PTPRC, PVRIG, PXYLP1, PYGL, QNG1, QTMAN, RAB13, RAB5B, RAD50, RAD51, RANBP6, RASAL2, RCE1, REPS2, RETN, RIMS3, RNASE1, RNASE6, RNF31, RPL13, RPL30, RSAD2, RTN1, RWDD2A, S100A14, S1PR5, SACM1L, SEC24B, SEC61B, SEC63, SEMA6A, SEPHS1, SERPINB1, SFRP2, SGPP2, SH2D3A, SIT1, SKIDA1, SLC22A4, SLC31A2, SLC35A5, SLC35B3, SLC44A1, SLC46A2, SLC5A10, SLC5A8, SLC7A9, SMG8, SMIM24, SMPD1, SNCA, SNRPF, SORBS1, SOX4, SPAG6, SPDL1, SPNS1, SPNS3, SPOCK2, SRM, ST6GALNAC6, SUCLG1, SUPT20H, TAFA2, TASL, TBXAS1, TCERG1, TCF7, TEDC1, TEX9, TFAP2C, THBS1, TIFA, TIGD5, TK1, TLN1, TMCC3, TMEM167A, TMEM8B, TNF, TNFAIP2, TNFRSF18, TPD52, TPD52L3, TPM2, TRAT1, TRIB1, TRIM13, TRPC4AP, TRPM4, TSC2, TSEN34, TSPAN15, TTC19, TTC21A, TUBE1, UBD, UBE2Q1, UBE2S, UBFD1, UCHL1, UCK1, UGP2, UGT2B28, UPF3B, UQCRFS1, USF2, USH1C, USP18, USP9Y, UTRN, VAPA, VBP1, VCAM1, VIL1, VPREB1, VPREB3, VRK1, WDR1, WDR44, XCL1, YAF2, ZAP70, ZBTB43, ZCRB1, ZDHHC24, ZFP82, ZFYVE1, ZKSCAN7, ZNF143, ZNF24, ZNF276, ZNF354A, ZNF462, ZNF485, ZNF573, ZNF585A, ZNF622, ZNF683, ZWILCH, ZYX

Column: mmc4.xlsx-Module_gene_list-V11
Genes (457): AAMP, ABCE1, ACRBP, ACSBG1, ACSM5, ADAM9, ADCYAP1, AIF1, AK2, AK4, AKAP11, AKAP9, AKR1C3, ALAS2, ALDH3A2, ALG13, ANO6, APEH, ARAF, ARHGAP29, ARHGDIA, ARHGDIB, ARID4B, ARIH2, ARMC9, ATF1, ATP5MG, ATP5PO, ATP7A, ATP7B, ATPAF2, BANK1, BASP1, BATF2, BBS4, BBS9, BCL11B, BCL2, BCOR, BIK, BLNK, BLVRA, BOLA2B, BPNT1, BRD2, BTK, BUB1, BUD31, BZW1, C17orf75, C5AR1, C8orf48, CALD1, CAMK1D, CAMK2N1, CAPS2, CAV2, CCDC167, CCDC85B, CCL21, CCL23, CCL5, CCNC, CCR10, CCR5, CCR7, CCR9, CCRL2, CCT5, CD3D, CD4, CD59, CD79A, CD8A, CD9, CDC50A, CDC5L, CDC7, CDCA7, CDCA8, CDK14, CELA1, CENPE, CENPN, CEP63, CFB, CGRRF1, CHFR, CHI3L2, CHORDC1, CLDN2, CLDN23, CLDN3, CLDN7, CLK1, CLPTM1, CMSS1, CMTM8, CNIH4, COG1, COL23A1, COL3A1, CORO1A, COX6B1, COX7C, CRAT, CRYGS, CSF3R, CSNK2B, CTHRC1, CTNNA1, CXCL12, CXCL8, CXCR1, CYB5D1, CYBRD1, DAPK1, DAZAP1, DDX47, DEFA5, DEFB1, DET1, DHRS3, DHX16, DHX34, DNAAF9, DNM2, DSC2, DSTN, DTL, DTX3, DUS1L, DUSP1, DUSP14, ECHS1, ECT2, EEF2K, EFCAB14, EFCAB5, EHHADH, EIF3F, EIF4A1, ENTPD4, EOGT, EPC1, EPS8L3, ERCC6L, ERG28, ESRP1, EXOSC3, F2RL1, FBXW11, FBXW7, FCRL5, FES, FEV, FGA, FGF18, FKBP14, FNDC3A, FOSL1, GAA, GABBR1, GATA1, GATA3, GFRA1, GFRA3, GFRA4, GGPS1, GIMAP6, GINS1, GIPC2, GIT1, GNAT2, GNG8, GP9, GPX1, GRAP2, GSN, GYPA, H2BC18, HASPIN, HBZ, HEMGN, HIKESHI, HLA-DMA, HLA-DRB4, HOXA3, HOXA9, HOXC10, HP, HPS6, HRK, HS3ST3B1, HSF5, HSPBAP1, HSPE1, HTRA1, IFIT1, IFNA10, IFNGR2, IL15RA, IL1A, IL1B, IL1R2, IL32, INTS12, IREB2, ITM2C, IVNS1ABP, JAK3, JAM3, JAZF1, KANK2, KIAA0319L, KIF2A, KIF4A, KIR2DS1, KIR3DL1, KLF5, KLF6, KLHL18, KLRK1, KMO, KNSTRN, KRR1, KYNU, LARGE1, LCK, LGALS1, LGALS12, LILRB1, LRMDA, LTN1, LY96, LYN, MAGOH, MAP1A, MAP3K11, MAP7D1, MAPK8IP2, MAPRE3, MBNL2, MBNL3, MBP, MCEMP1, MED8, MEIS2, MELK, METRNL, MGST1, MISP, MMP9, MMRN1, MOGS, MPDZ, MRPL20, MRPL47, MS4A1, MTA2, MYBL1, MYL4, MYOCD, MYOM2, NAPA, NAV1, NCAM1, NCAPH, NDST1, NDUFB11, NEMF, NFE2, NLRC4, NLRP12, NLRP3, NMUR1, NR4A2, NR4A3, NRBP1, NRP1, NUF2, NUP160, NUP205, NUP85, OR2C3, ORC3, P2RX5, PAGE2, PALLD, PARPBP, PBX1, PCK2, PCLAF, PCNX3, PCSK5, PDPR, PEX6, PFAS, PGA3, PILRA, PIP5K1B, PKIA, PKMYT1, PLA2G4C, PLCG1, PLEKHA2, PLEKHF2, PLN, PLPP5, PLXDC2, PODN, POLD1, POLD3, PPARGC1B, PPP1R12A, PPP6C, PRF1, PRICKLE1, PRIM1, PRPSAP1, PRR14, PSMB3, PSMC2, PSMC6, PTBP2, PTGDS, PTPRC, PTX3, PYCR1, RAB21, RAB40B, RANBP1, RELB, RFX3, RFXANK, RHOG, RNF138, RNF167, RNF26, RNF6, ROCK1, RPL3, RPL6, RPS7, RSAD2, S100A12, S100A8, S100PBP, SAA1, SAMSN1, SAP30L, SCGB3A1, SEC23A, SERINC3, SERTAD3, SF1, SF3B1, SH2B1, SH2D1A, SIPA1, SIT1, SKP2, SLA2, SLAMF7, SLC11A1, SLC16A3, SLC1A3, SLC22A2, SLC25A1, SLC25A26, SLC26A3, SLC31A2, SLC33A2, SLC35A5, SLC38A6, SLC6A13, SLCO5A1, SLMAP, SMARCAL1, SMARCD1, SMPD3, SNAI2, SNAPC4, SOD2, SON, SPAST, SPNS3, SPTBN1, SSR3, ST13, ST14, STMN1, STRADB, SULT1A3, SUMO3, TAL1, TAP1, TF, THAP12, THBS2, TIAM2, TIPE3, TLR4, TMEM138, TMEM237, TMEM98, TMOD1, TMPO, TNF, TNFAIP3, TNFRSF1B, TNFRSF9, TNFSF13B, TNIK, TNS1, TOP2A, TPD52, TRAF3IP3, TRAF6, TRIB1, TRIM27, TRIM4, TSC2, TSPAN2, TSPAN8, TTC1, TTC16, TTR, TUBE1, UBR1, UNC93B1, UPRT, UROD, USH1C, USP16, USP4, VASP, VPS37C, VPS4B, VTI1A, VWF, WASF3, YWHAB, YWHAE, YWHAZ, ZC3H3, ZFAND6, ZIK1, ZMYND11, ZNF256, ZNF274, ZNF282, ZNF383, ZNF706, ZNF792, ZNG1E, ZSCAN18

Column: mmc4.xlsx-Module_gene_list-V12
Genes (404): A1CF, AAMDC, ABCA8, ABCC2, ABHD17A, ABLIM3, ACBD3, ACMSD, ACP5, ACSM2A, ACTN1, ADAM10, ADAMTS1, ADAMTS20, ADAP2, ADSL, AGMAT, AKAP11, APOBR, ARHGAP9, ARHGDIB, ARL4C, ARL5A, ARMCX5, ASPM, ATF1, ATP11C, ATP5F1A, ATP6V0C, AVPR2, BAGE, BCR, BEST1, BIVM, BLNK, BLVRB, BMPR2, BST2, BUB1B, C11orf87, C2orf42, C5AR1, CAMTA1, CAPN1, CARD9, CAV2, CCL20, CCNA2, CCNC, CCNF, CCR7, CD151, CD2, CD200, CD247, CD38, CD3E, CD79A, CD8A, CDC45, CDC6, CDCA4, CDCA7, CENPM, CENPP, CHAF1A, CHAF1B, CHRM1, CIP2A, CLDN4, CMIP, CNBP, CNOT3, CNTNAP2, COL17A1, COL3A1, CORO1A, COX6B1, COX6C, CPPED1, CREB3, CRISP3, CRNKL1, CTTN, CUL5, CXCL10, CXCL12, CXCL13, CXCL8, CXCR3, CXCR5, CXCR6, CYP3A5, CYP4F3, CYTH1, DAAM2, DEAF1, DEFA5, DHRS4, DIPK1B, DMWD, DNAJB14, DNM2, DPEP2, DPM2, DPP4, DPY30, DTNBP1, DUSP1, DUSP2, DUSP3, E2F1, E2F6, E2F8, EDNRA, EDNRB, EIF3G, ELP4, EPB41, EPCAM, ERI2, EXOSC2, F11R, FABP1, FBXW4, FCGR2B, FCRL2, FIG4, FLNA, FNDC3A, FOXL1, FOXP1, FSTL1, FUBP1, FZD1, GAPDH, GFRA3, GIMAP6, GMDS, GMNN, GMPS, GNRH1, GP5, GPC6, GPR171, GPRIN3, GRIN1, GSTK1, GTF2H2, H2BC21, H3-3A, H4C12, HBEGF, HCAR3, HEPACAM2, HERC6, HHIP, HLA-DPB1, HLA-DQB1, HLA-DRB1, HLA-DRB3, HNRNPU, HOXA9, HPCAL1, HSPA1L, HTR3B, IBA57, IFIT1, IFIT3, IFNA16, IFNG, IFT43, IL22RA1, ING4, IQGAP3, IRX3, ITGA2B, JAM3, KAT2B, KCNIP4, KCNK5, KCNV2, KDM5D, KIAA0319L, KIAA1143, KIAA1958, KIF2C, KIR2DL5A, KIT, KLRF1, LAMB2, LAMC1, LAMP3, LAT, LCK, LDAH, LILRB2, LIX1L, LMOD1, LPCAT2, LPGAT1, LRRC1, LRRC28, LRRK2, LSM10, LUM, MAL, MAP3K3, MAPRE2, MARCKS, MCCC2, MCM4, MCTS1, MED1, MEIS1, MGAT4B, MIF, MLF2, MLH1, MMP1, MMP8, MNX1, MPZL1, MRPL15, MRPL30, MTIF3, MTMR8, MTX1, MUCL3, MYB, MYL9, MYO1F, NAT8, NBEAL2, NBPF1, NCAM2, NCAPG2, NDUFA11, NDUFAF4, NDUFB6, NFAM1, NFAT5, NFKB2, NHLRC2, NIF3L1, NOMO1, NPIPB3, NPY, NR1H2, NR2F6, NRP1, NTSR1, NUCB1, NUP35, NUP37, NUP43, OGT, OPA3, OSBPL5, P2RX5, PABIR1, PADI2, PAK1, PAN3, PAWR, PCIF1, PCYOX1L, PGA5, PGGHG, PGLYRP1, PHF1, PIAS2, PIK3C2A, PIK3C3, PILRA, PIM3, PKP3, PLEKHJ1, PMEL, PNPLA8, POLD3, POLDIP3, POLR2K, PPDPF, PPEF2, PPP1R14D, PPP2R5C, PRG2, PRIM2, PRKAB1, PRKCQ, PRKDC, PTP4A2, PTPRC, PUM3, RAB27B, RAB43, RABGAP1, RAD23A, RAD51C, RANBP2, RBAK, RBMS2, RCSD1, RELB, RMI1, RNF139, RNF6, ROM1, RPE, RPL27A, RPL31, RRAGB, RRAGD, RRM1, RRM2, RSAD2, RTL8A, RUFY3, SAA2, SACM1L, SAV1, SCIMP, SDC4, SEC22B, SELENON, SEMA4A, SERINC3, SERPINA1, SERPINE1, SFT2D1, SH3KBP1, SIGIRR, SIGLEC1, SIRPA, SIRPG, SKA1, SLC14A1, SLC31A2, SLC35D1, SLC3A1, SLC60A2, SLC8A1, SLTM, SNAP23, SNRPD2, SNX20, SOX7, SP100, SPTSSA, SPTY2D1, SRC, SRP54, SSBP1, ST3GAL3, STAG3, STK26, STK32B, SULF1, SYPL1, TAF1L, TBC1D17, TBC1D4, TES, TIMP2, TLR8, TMEM141, TMEM169, TMEM243, TMEM259, TMEM263, TNC, TNFAIP6, TNFRSF4, TNS1, TPM1, TRAF1, TRPV4, TTC19, TUFM, UNK, UQCRQ, USP46, VKORC1L1, VPREB1, VPREB3, VPS26A, VPS4B, WIPI1, WRN, ZAP70, ZBTB33, ZCCHC24, ZGPAT, ZKSCAN4, ZMYM5, ZNF3, ZNF511, ZNF586, ZNF630, ZNF638, ZNF789, ZNFX1, ZYX

Column: mmc4.xlsx-Module_gene_list-V13
Genes (372): ABCA3, ABCB4, ABCG1, ACAD10, ACSM2B, ACTR10, ACTR3, ADAM12, ADAMTS20, ADCYAP1, AEBP1, AFAP1L2, AGGF1, AHCYL1, ALDH6A1, ALKBH2, AMFR, AMT, ANAPC15, ANPEP, AP1S2, AQP1, ARHGAP25, ASPM, ATAD2, ATF2, ATF3, ATF7IP2, ATG12, ATRX, AURKB, BANK1, BLTP1, BTK, BTLA, C1S, C2, CA4, CASD1, CAV1, CAVIN1, CBX6, CBY1, CCL3L1, CCN2, CCNC, CCNE2, CCR2, CD151, CD180, CD3E, CD3G, CD46, CD74, CD79A, CDCA5, CDCA7, CDH1, CDK14, CEACAM6, CEACAM7, CELSR3, CENPK, CETN2, CFP, CHCHD3, CHI3L2, CHN2, CINP, CKAP2L, CLIP4, CLPTM1, CLPTM1L, CLRN3, COL11A1, CR2, CREB5, CTCF, CTDSP1, CTDSPL, CXCL11, CXCL2, CYCS, CYP11B1, DBNDD1, DCK, DISC1, DLC1, DNAJB12, DNM2, DPYD, DYNAP, E2F5, E2F7, EBI3, EEF1B2, EIF1B, EIF2B2, ELOVL6, EMP2, EPS15L1, EPS8, ERCC1, ERCC6L, EVI2B, EXOC3, FAR2, FARSA, FBXO11, FBXO4, FBXO9, FBXW2, FCGR1A, FDXR, FGF5, FGG, FMR1, FOSB, FOSL2, GATC, GDF1, GFRA3, GGH, GHSR, GIMAP6, GNB4, GNG8, GNLY, GOSR1, GP1BA, GP6, GPN1, GPR34, GSN, H2AC8, HBEGF, HEPH, HGS, HLA-DQA1, HLA-DRB1, HLA-E, HMG20B, HMGB1, HOMER3, HOOK2, HSD17B4, ICOS, IFI30, IFI44L, IFIT2, IFITM1, IFNA14, IFNA7, IGFBP7, IGSF6, IL1B, ITGA2B, ITGB1BP1, ITGB2, ITSN1, ITSN2, JADE2, JCHAIN, JKAMP, JUP, KCTD20, KGD4, KIR2DL3, KIR2DL4, KIR3DL3, KLRF1, KPNA2, KRIT1, KRT19, LAT, LCK, LCMT2, LEF1, LGALS4, LGMN, LIG1, LINGO1, LRRN3, LTB, LTO1, LYL1, LYN, MAFF, MAFG, MATK, MCM4, METTL15, MFAP3L, MGP, MICU2, MIF, MIXL1, MMRN1, MORF4L2, MPC2, MPDZ, MPIG6B, MRPL42, MS4A1, MS4A3, MS4A4A, MTCH1, MTNAP1, MXD1, MYOZ2, NADK2, NDUFC1, NFKB2, NHLH2, NIBAN1, NID2, NKX2-3, NLRP7, NOD1, NPIPB15, NR1H2, NR1H3, NR4A2, NSD3, NUDT2, NUP35, NUP43, OAS1, OSBP2, PAK2, PAPOLA, PCNA, PEG3, PF4, PHF11, PHF12, PHLDA1, PIK3R4, PIN1, PIP4K2B, PKHD1L1, PKM, PLA2G7, PLXNB2, PLXND1, PMEPA1, PMS1, POLR2J, POLR3B, POMP, POU4F2, PPP1R12A, PPP1R9B, PRAM1, PRIM1, PRKAR1B, PRPF6, PSD, PSMA3, PSMA7, PSTPIP2, PTGDR2, PTPN11, PTPRCAP, PTRH1, QTGAL, R3HDM1, RAB13, RACGAP1, RAD51C, RAD54L, RBM3, RFC2, RGL4, RITA1, RPA3, RPS6KB1, RXRA, S100A4, SARM1, SATB1, SCAMP1, SCAMP2, SEH1L, SEMA5B, SERPINA1, SESN3, SGMS1, SH3RF3, SIT1, SLC12A7, SLC1A7, SLC25A17, SLC25A3, SLC4A1, SLC6A12, SLC6A13, SMCO4, SNX14, SOX30, SOX4, SOX6, SPIN1, SPNS1, SREK1, SSH2, ST7, STAB1, STEAP3, STK3, SYNE2, SYNGR1, SZRD1, TACSTD2, TAGLN, TALDO1, TBX10, TECR, TGFBR3, TGM2, TIPARP, TLN2, TLR7, TMBIM4, TMEM158, TMEM176B, TMEM208, TMEM237, TMEM80, TMX1, TNF, TNIP3, TOR1AIP1, TP53I3, TRABD2A, TRAPPC8, TRIP13, TRPM4, TSC2, TSPAN3, TTLL3, TTYH2, TUBG1, TVP23B, TXNDC11, TXNDC5, TYROBP, TYW2, U2AF2, UBE2M, UQCRFS1, UQCRH, USH2A, USP18, VAC14, VBP1, VCL, VPREB3, WASHC5, XRCC1, YPEL4, ZAP70, ZC3H7A, ZFAND1, ZMYND10, ZMYND19, ZNF136, ZNF345, ZNF573, ZNF641, ZNF652, ZYX

Column: mmc4.xlsx-Module_gene_list-V14
Genes (342): A2M, A3GALT2, ABCB6, ABCD1, ABHD17A, ACAP1, ACP6, ACSBG1, ACTA2, ACTR6, ADAM12, ADARB1, AFAP1, AFF3, AGL, AKIRIN1, ALMS1, ANPEP, ANXA2, ANXA7, AP2M1, APLP1, ARHGAP6, ARHGDIA, ARK2C, ARMC1, ARSL, ATF3, ATP2C2, AURKB, AVEN, AXIN2, B2M, B4GALT1, BANK1, BCL2, BCL3, BCLAF1, BDP1, BNIP2, BRAT1, BRD4, BRINP2, BTNL3, C1GALT1, C1S, C2orf69, C9orf72, CACNA2D2, CAPS, CAST, CBX3, CCDC125, CCL15, CCL20, CCL23, CCM2L, CCNA1, CCT6A, CD200, CD28, CD3E, CDCA5, CDCA8, CDK1, CDKN1A, CFH, CHEK1, CHIT1, CITED4, CLCA4, CLDN7, CLEC2L, CLTA, CNTNAP3B, COL5A1, COL6A3, COQ10A, CORO2B, COX7B, COXFA4L3, CPNE2, CSF1R, CST3, CTNNB1, CTSL, CTSS, CUL5, CXCL11, CYTL1, DBN1, DCAF1, DCSTAMP, DERL3, DIABLO, DNAJC21, DPP4, DTYMK, DUSP4, EBI3, EGF, ELP3, ENG, EPCAM, ESAM, EXO1, F11, FAH, FAM89A, FANCD2, FANCI, FBL, FBXO5, FCAR, FCRL3, FIRRM, FNBP1, FOXN1, FZD8, GABARAP, GABRB1, GAL3ST1, GATA1, GATA3, GATAD2A, GIMAP6, GLYR1, GMPR, GNAS, GNB1L, GNB4, GNPDA2, GPR35, GTF2A1L, GTF2H3, H3C6, HAUS7, HGS, HIPK3, HK3, HLA-DMB, HLA-DPA1, HM13, HMGCS2, HMGN3, HMOX1, HPRT1, HS3ST3B1, HSBP1, HSPBP1, IFIT1, IFNA10, IFNA14, IGF2, IKZF2, IL18RAP, IL1A, IL6, INTS5, ITGAD, ITGB8, ITIH4, KCNN3, KDR, KIF27, KIR3DL1, KLF10, KNL1, KRT1, LDHA, LPL, LRP1, LRR1, LRRC37A, LRRK1, LYPLA2, LYRM2, MACF1, MBNL1, MEF2C, MEIS2, MGAM, MLYCD, MMP1, MPEG1, MPLKIP, MRPS26, MS4A1, MS4A3, MSRB1, MYH3, MYL9, NAT8, NBEAL2, NDNF, NDUFA2, NDUFS7, NEK3, NIBAN3, NID1, NKG7, NOB1, NOCT, NPY, NR1D2, NUCB1, NUDT16, NUP155, NUP88, OAS3, OIP5, OSER1, OXCT2, PALD1, PCNX1, PDCD7, PDE12, PDE4B, PDZK1IP1, PDZRN3, PEX11B, PGM1, PHKB, PHLPP2, PITPNC1, PLCD1, PLGLB1, PLN, PLXNB2, POLE2, POLR2F, POLR2I, POP5, PPIL4, PPP1R12A, PPP1R3A, PPTC7, PRDX3, PRKCQ, PRXL2B, PSD3, PSEN2, PSMC5, PTPN22, PTPN4, RAB40C, RAD51AP1, RAI14, RANBP2, RBM28, RBM38, RCL1, RECK, REPS2, RFC3, RGMA, RNF14, RNF6, RPL35A, RPL36, RRM1, RRM2, RYBP, S100A11, S1PR1, S1PR5, SACM1L, SAMD4B, SDCBP, SDR39U1, SETD2, SFSWAP, SFXN3, SH3KBP1, SIGLEC5, SLC15A3, SLC30A5, SLC35A1, SLC35A3, SLC35D4, SLC40A1, SLC6A12, SMARCC1, SMC3, SMG1, SMIM43, SMNDC1, SNRPE, SORT1, SOX6, SPOCK2, STAT4, STX17, TAB3, TACR3, TFDP2, TGFA, TGFB1I1, TGM6, THADA, TIMP2, TIPRL, TIRAP, TJAP1, TMEM144, TMEM260, TMEM45B, TMPRSS3, TNFRSF9, TNRC6A, TOP2A, TPM1, TRAPPC2, TRAT1, TRIM49, TROAP, TSC2, TTC1, TUBG2, UBE2V2, UBQLNL, UHMK1, UQCRC1, USE1, USP4, VDAC1, VSIG1, XAF1, XPO5, YAP1, ZBED5, ZFP3, ZFP37, ZNF451, ZNF503, ZNF516, ZNF550, ZNF644, ZNF789, ZNF80, ZNF839, ZXDC

Column: mmc4.xlsx-Module_gene_list-V15
Genes (308): ABCA2, ABCF3, ABHD17A, ABI3, ACADM, ACMSD, ADD1, ADGRG3, ADH7, AGFG1, AIF1, ALAS2, ALOX12, AMPD3, ANKRD13D, ANKRD36, AP1G2, AP3M2, ARHGAP4, ARID4B, ARMC1, ATP1B2, ATP1B3, ATP5F1D, ATP6V1C1, ATP6V1D, ATP7B, ATXN1L, AURKA, BAG5, BCL2, BCL2L14, BCL3, BCL6, BRCA1, BRD2, BRWD1, BTK, C11orf24, C1QA, C1R, CAV2, CCDC112, CCDC25, CCDC9B, CCNE1, CCR7, CD40LG, CD5L, CD72, CDC6, CDK6, CEBPA, CENPI, CENPO, CEP76, CFAP410, CHERP, CHRNA10, CLEC2D, CLTB, CNR1, COL16A1, COL8A2, COLEC12, COX6A1, CSRP2, CUL5, CXCL10, CXCL11, CXCL13, CXCR6, CYP4A22, DCP1A, DCSTAMP, DDX28, DFFA, DHCR24, DNAI7, DNM2, DPP3, DPYS, DUS4L, DUSP22, DYSF, ECI2, ECT2, EEF1B2, EIF2AK2, ELF3, ESPL1, EVI2B, FBXL20, FBXO32, FBXO33, FCRL1, FCRL5, FGF14, FGR, FMR1, FUT7, GABRB1, GATA3, GBF1, GEM, GLMP, GLRX2, GNB2, GPR180, GSE1, GSTM4, GUCY2C, H4C5, HARS1, HELB, HIBCH, HLA-DRB5, HLX, HM13, HMG20B, HOXB13, HP1BP3, IFI44, IFNA16, IGFBP3, IL1R1, IL1R2, IL22RA2, IL2RB, ILF3, INF2, INS-IGF2, IPO13, IRAK3, ISOC2, ITGA7, ITGB3, ITGB5, ITLN1, ITPR3, JAM3, KAT6B, KCNMB1, KIR2DL5A, KIR2DS4, KIR2DS5, KIR3DL1, KPNA2, KRABD4, LAMB3, LAMP5, LARP7, LGALS4, LGALSL, LRBA, LRP10, LRRC19, MAFB, MAN2A2, MAN2C1, MBNL1, MCM10, MCM2, MDFIC, MEFV, METRNL, MGAM, MMP1, MOXD1, MTMR11, MXI1, MZT2A, NAP1L3, NDC80, NDUFS8, NEBL, NFE2, NFKB1, NFKB2, NIPBL, NME7, NR2C1, NTAQ1, NUCB1, NUDCD2, NUDT1, OPA1, OR12D3, P2RX5, PALS1, PBX2, PCOLCE, PFDN6, PIAS2, PLEKHA3, PLEKHF1, PLIN3, PLIN5, PLOD2, PLPBP, PLPP5, PML, POLD3, POLR2J, PPP1R16B, PRKCQ, PSMC6, PTX3, RAB36, RAD21, RAD51, RANBP6, RAPH1, RASSF1, RBM14, RBM33, RBP7, RCAN3, REEP1, RIPK2, RNF138, RNF144B, RO60, RPL29, RPS27, RPS27L, RSPRY1, RSRP1, RUVBL1, S100A11, SCMH1, SDC2, SEH1L, SEMA4A, SERPINB2, SGF29, SH2B1, SIDT2, SIPA1, SIRPG, SIT1, SLC11A2, SLC15A3, SLC17A3, SLC27A2, SLC35A5, SLC36A1, SLC38A1, SLFN11, SMARCA5, SMARCAD1, SNAPC5, SNCA, SNRPN, SNTB2, SNX27, SPAG9, SPATA6, SPTBN1, SRSF1, ST3GAL6, STAU1, STK10, STRADB, SUMF2, TANK, TBL2, TBXA2R, TEDC2, TFDP1, THBS1, THBS2, THY1, TLN1, TLR8, TMEM38B, TMEM79, TNFSF14, TNRC6B, TNXB, TPM1, TPST2, TPT1, TRA, TRAT1, TRIM10, TTC7B, TTLL4, TXK, TXNL4B, UBASH3A, UBE2C, UBE2T, UTP11, VAPA, VAV2, VDAC3, VWA8, WDR47, YAF2, ZBTB45, ZFP14, ZNF101, ZNF226, ZNF33A, ZNF343, ZNF441, ZNF799
